Paper: PMC4280395
Gene lists read by software from the paper's tables and supplementary files (Rummagene). Names were converted to human gene symbols, whatever the organism studied; row order is not kept.

Column: jcav06p0128.nxml--Group
Caption: Subcutaneous implantation of B**1**  Quantum of inoculated B16 cells and tumor incidence in wild type C57BL/6 miceCG1G2G3G4G5G6G7
Genes (6): BAG6 C6orf47 CLIC1 GPANK1 MSH5 PRB3
